Gene lists read by software from the paper's tables and supplementary files (Rummagene). Names were converted to human gene symbols, whatever the organism studied; row order is not kept.

Genes (5): JAK1, CD274, STAT3, GAPDH, JAK2
Column: Table_4.pdf-0-Antibody

Paper: PMC10909908
